Gene lists read by software from the paper's tables and supplementary files (Rummagene). Names were converted to human gene symbols, whatever the organism studied; row order is not kept.

Genes (14): PTGER4, EDN1, ALDH1A1, EGR1, TNFSF10, CYP1B1, TGM2, FOSB, PBDC1, CCN1, IER3, EGR2, PI3, NCOA7
Column: srep29832.nxml--HPV16_E6
Caption: regulators” of E6 or E7 function. We identified seven master regulators for HPV16 E6 (EGR**3**)  Master regulators associated with HPV16 E7 proteinMaster RegulatorENO1TEAD4FOXO4ZNF365PA2G4

Genes (18): TGM2, SLURP1, BCAP31, GAL, NSG1, RGCC, CA9, FABP4, CASP14, CYBA, GPX2, GSTM1, GHR, CKB, ABI3BP, ECHDC3, SERPINA3, ADIRF
Column: srep29832.nxml--Unnamed_3
Caption: regulators” of E6 or E7 function. We identified seven master regulators for HPV16 E6 (EGR**3**)  Master regulators associated with HPV16 E7 proteinMaster RegulatorENO1TEAD4FOXO4ZNF365PA2G4

Genes (5): ENO1, TEAD4, PA2G4, ZNF365, FOXO4
Column: srep29832.nxml--Master_Regulator_Analysis
Caption: regulators” of E6 or E7 function. We identified seven master regulators for HPV16 E6 (EGR**3**)  Master regulators associated with HPV16 E7 proteinMaster RegulatorENO1TEAD4FOXO4ZNF365PA2G4

Paper: PMC4960560
